Paper: PMC8024321
Source: Rummagene, which extracts columns of genes from supplementary tables. Genes are given as human symbols even where the study used another organism, and not in the table's order.

Column: 41467_2021_Article_22206.nxml--Unnamed_5
Caption: Twenty-three of the **1**  Replication of whole blood VNTRs in independent cohortsGeneNBPF3TP53I3POMCPOLR1BCCDC66TBC1D7ZNF736RMDN1AS3MTLSSMYO15BMOB3CMSH3SAPCD2SNAPC1ZNF490FAM3BH1F0PTPRVPALKBH5SNHG16SCPEP1TRIM15
Genes (21): ALKBH5, AS3MT, CCDC66, FAM3B, H1-0, LSS, MOB3C, MSH3, MYO15B, NBPF3, POLR1B, POMC, RMDN1, SAPCD2, SCPEP1, SNAPC1, TBC1D7, TP53I3, TRIM15, ZNF490, ZNF736
